Source: Rummagene, which extracts columns of genes from supplementary tables. Genes are given as human symbols even where the study used another organism, and not in the table's order.

Genes (7): LAMP2 LAPTM4A LAPTM4B MMP3 PRKCZ RAB22A RAB40C
Column: MOL2-16-921-s002.docx-1-Gene
Caption: Master Mix (Applied Biosystems, Foster City, CA, USA). Primers sequences are reported in Table **S1**  Table S1. List of DEGs found in MCF‐7. Table S2. List of DEGs found in MDA‐MB‐231  Click here for additional data file

Paper: PMC8847989
